Source: Rummagene, which extracts columns of genes from supplementary tables. Genes are given as human symbols even where the study used another organism, and not in the table's order.

Genes (7): ICAM1, IL6ST, TGFBR2, CD44, EPCAM, CXCR4, IL1R1
Column: fimmu-14-1099921.nxml--Target
Caption: treatment (NCT04729959), trials for metastatic breast cancer (NCT03135171), non-small lung cancer among others (NCT04940299, **Table 4**)  Potential off-label applications of drugs targeting molecules involved in the heterotypic CTCs interactionsIL6IL1Hyaluronic acidCXCL12TGFB1CAMsITGAM

Genes (5): ITGAM, IL1A, CXCL12, IL6, TGFB1
Column: fimmu-14-1099921.nxml--Target_ligand_s

Genes (12): EPCAM, IL6R, IL1R1, ICAM1, TGFBR2, CCR1, CDH1, NOTCH1, CD44, CXCR4, VCAM1, IL6ST
Column: fimmu-14-1099921.nxml--Gene_name

Genes (9): CXCR4, EPCAM, VCAM1, TGFBR2, NOTCH1, ICAM1, CD44, IL6R, CDH1
Column: fimmu-14-1099921.nxml--Gene_ID

Paper: PMC10050392
